Paper: PMC6458054
Gene lists read by software from the paper's tables and supplementary files (Rummagene). Names were converted to human gene symbols, whatever the organism studied; row order is not kept.

Column: NIHMS910979-supplement-Sup_Table_2.xlsx-Sheet1-Name
Caption: of shRNAs that target UBC13-interacting E3 ligases or other ligases implicated in DNA repair (**Supplementary Table 2**)
Genes (49): ARK2C BFAR CHFR CNOT4 DTL DTX4 HLTF MKRN2 MKRN3 MNAT1 MSL2 PCGF1 PCGF2 PCGF5 PELI1 PELI3 PJA2 PRPF19 RAD18 RFWD3 RNF10 RNF103 RNF111 RNF113A RNF115 RNF122 RNF125 RNF126 RNF128 RNF13 RNF130 RNF146 RNF152 RNF167 RNF169 RNF182 RNF38 RNF4 RNF43 RNF44 RNF5 RNF6 SH3RF1 SH3RF2 TNFAIP3 TRIM24 TRIM28 TRIM72 ZNRF3

Column: NIHMS910979-supplement-Sup_Table_2.xlsx-Sheet2-Unnamed_1
Caption: of shRNAs that target UBC13-interacting E3 ligases or other ligases implicated in DNA repair (**Supplementary Table 2**)
Genes (7): PCGF5 PELI1 PELI3 PJA2 RFWD3 RNF10 RNF103

Column: NIHMS910979-supplement-Sup_Table_2.xlsx-Sheet2-Unnamed_7
Caption: of shRNAs that target UBC13-interacting E3 ligases or other ligases implicated in DNA repair (**Supplementary Table 2**)
Genes (9): ARK2C RNF103 RNF111 RNF113A RNF115 RNF122 RNF126 RNF13 RNF146

Column: NIHMS910979-supplement-Sup_Table_1.xlsx-Sheet1-Unnamed_4
Caption: Mass spectrometric analysis of ASCC2-associated proteins revealed the constitutive association of ASCC3 and ASCC1 (**Supplementary Table 1**)
Genes (980): ABCE1 ABCF1 ABHD3 ACIN1 ACTA2 ACTL6A ADAR AFG2B AGO2 AHCTF1 AHSA1 AKAP8 AKAP8L ALKBH5 ANAPC1 ANAPC5 ANAPC7 ANLN ANO2 ANXA1 ANXA2 API5 ARF4 ARID2 ARL6IP4 ASCC1 ASCC2 ASCC3 ASH2L ATP6V0E1 ATXN2 ATXN2L AURKA BABAM2 BAG2 BAHCC1 BAZ1B BBX BCAS2 BCLAF1 BEND3 BIRC2 BLM BLMH BMS1 BRD7 BRIX1 BUB3 BYSL C12orf43 C1orf35 C8orf58 CACTIN CAMSAP2 CAMSAP3 CAND1 CAPRIN1 CASP8AP2 CBX3 CBY2 CCAR1 CCAR2 CCDC40 CCM2 CCNK CCNL1 CCNT1 CCT2 CCT3 CCT4 CCT7 CCT8 CD2BP2 CDC16 CDC23 CDC26 CDC27 CDC42BPB CDC5L CDC73 CDK1 CDK11A CDK12 CDK13 CDK2 CDK9 CDKN2AIP CEBPZ CEP170 CEP290 CETN2 CHD1 CHD2 CHD3 CHD4 CHD7 CHEK1 CHERP CHTF18 CIRBP CIT CKAP5 CLNS1A CLTC CMAS CNOT1 CNOT10 CNOT7 CNOT9 COIL COPA COPRS CPSF1 CPSF3 CPSF6 CPSF7 CRIP2 CSDE1 CSE1L CSNK2A1 CSNK2A2 CSRP1 CSTF1 CSTF2 CSTF3 CTBP2 CTNND1 CTR9 CTTN CUL4A DDB1 DDX1 DDX17 DDX18 DDX19A DDX20 DDX21 DDX23 DDX24 DDX27 DDX31 DDX39A DDX39B DDX3X DDX3Y DDX41 DDX46 DDX47 DDX49 DDX5 DDX50 DDX52 DDX54 DDX55 DDX56 DDX6 DEK DHX15 DHX16 DHX29 DHX33 DHX34 DHX36 DHX37 DHX40 DHX57 DHX8 DHX9 DIABLO DIDO1 DIMT1 DIS3 DKC1 DNAJA1 DNAJA2 DNAJC9 DNM2 DNMT1 DNTTIP1 DOCK7 DRAP1 DRG1 DYNLL1 E2F6 E2F7 EBNA1BP2 EEF1A1 EEF2 EFTUD2 EHMT1 EHMT2 EIF2AK2 EIF2B4 EIF2S1 EIF2S2 EIF3A EIF3B EIF3C EIF3D EIF3E EIF3F EIF3G EIF3H EIF3I EIF3J EIF3K EIF3L EIF3M EIF4A1 EIF4A2 EIF4A3 EIF4B EIF4E EIF4E1B EIF4E2 EIF4G1 EIF4G2 EIF4G3 EIF5A ELAVL1 ELOA ELOB EMSY ENY2 ERBIN ERCC3 ERCC5 ERI1 ERICH1 ESRP1 EWSR1 EXOC2 EXOSC10 EXOSC6 EXOSC8 FAM120A FAM76B FANCD2 FANCG FANCI FAU FBL FEN1 FIP1L1 FLNA FLYWCH1 FLYWCH2 FRG1 FSIP1 FTSJ3 FUBP3 FUS G3BP1 G3BP2 GAPDH GAR1 GATAD2B GCN1 GEMIN4 GEMIN5 GID8 GIGYF2 GNAS GNL3 GON4L GPATCH4 GPATCH8 GPHRA GPKOW GRAMD2A GTF2E1 GTF2E2 GTF2H1 GTF2H4 GTF2I GTF2IRD2 GTF3C1 GTF3C2 GTF3C3 GTF3C4 GTF3C5 GTPBP1 GTSE1 H1-1 H1-10 H1-2 H2AC1 H2AC4 H2BC3 H3-4 H4C1 HBB HBS1L HCFC1 HDAC1 HDLBP HEATR3 HELLS HELZ HEXIM1 HIRIP3 HNRNPA1L2 HNRNPA2B1 HNRNPA3 HNRNPAB HNRNPC HNRNPCL3 HNRNPD HNRNPDL HNRNPF HNRNPH1 HNRNPH2 HNRNPH3 HNRNPK HNRNPL HNRNPLL HNRNPM HNRNPR HNRNPU HNRNPUL1 HNRNPUL2 HP1BP3 HROB HSP90AB1 HSP90B1 HSPA1A HSPA1L HSPA2 HSPA5 HSPA8 HSPA9 HSPB1 HSPH1 HTATSF1 HUWE1 IFI16 IGF2BP3 IGLL5 IK ILF2 ILF3 INO80B INTS11 INTS13 INTS3 INTS7 IRAK4 ISG20L2 IVNS1ABP JCAD KANSL2 KDM1A KDM2A KDM3B KHDRBS1 KHSRP KIF18A KIF20A KIF23 KIF2A KIF2B KIF2C KIFC1 KIN KLF5 KPNA1 KPNA2 KPNA3 KPNA6 KPNB1 LARP1 LARP1B LARP4 LARP4B LARP7 LAS1L LATS2 LEO1 LIG3 LIPG LMNA LMO7 LPP LRRC47 LRWD1 LSM10 LSM11 LSM12 LSM14A LSM2 LSM3 LSM4 LSM6 LSM7 LSM8 LTV1 LUC7L LUC7L2 LUC7L3 LYAR LYZ MAGED1 MAGED2 MAP3K7 MAP4 MAP7 MAP7D1 MASTL MATR3 MBNL1 MCM3 MCM5 MCM6 MCM7 MCMBP MCRIP2 MDC1 MDN1 MEN1 MGA MGMT MIDEAS MKI67 MLH1 MLKL MOCOS MORC2 MOV10 MPG MRE11 MRPS7 MSH2 MSH6 MSI2 MSL1 MTA1 MTA2 MTBP MTREX MVP MYBBP1A MYCBP MYH15 MYNN MYO9B NACC1 NAP1L1 NAT10 NBN NCAPD3 NCAPG2 NCAPH2 NCBP1 NCBP2 NCOA4 NEK8 NELFA NELFB NELFCD NELFE NFATC2IP NFIA NFIC NHP2 NIBAN2 NIFK NIP7 NKAP NKAPL NKRF NOC2L NOL6 NOM1 NONO NOP2 NOP56 NOP58 NOP9 NPM1 NPM3 NR4A3 NSRP1 NSUN2 NSUN5 NTHL1 NTPCR NUCLEOLIN NUDT16L1 NUDT21 NUFIP2 NUGGC NUMA1 NUP133 NUP155 NUP160 NUP214 NUP88 NUSAP1 NXN OGT ORC2 ORC3 ORC4 ORC5 OTUD4 OTUD6B PABPC1 PABPC4 PABPC4L PACSIN1 PAF1 PAIP1 PAIP2 PARN PARP1 PBRM1 PCBP1 PCBP2 PCF11 PDCD11 PDCD4 PDCD7 PDLIM5 PDS5A PDSS1 PELO PFKFB1 PFKFB2 PFKFB3 PFKL PFKM PFKP PGAM5 PHF10 PHF3 PHRF1 PIAS1 PIAS2 PKP3 PLCE1 PLEC PLK1 PMS2 PNN PNO1 POLD1 POLD2 POLD3 POLR1A POLR1B POLR1C POLR1F POLR1G POLR2A POLR2C POP1 POP4 POP7 PPAN PPIE PPIH PPIL4 PPP1CA PPP1R10 PPP2R1A PPP2R2A PRC1 PRDX1 PRDX2 PRKDC PRMT5 PRP4K PRPF19 PRPF3 PRPF31 PRPF38B PRPF4 PRPF40A PRPF40B PRPF6 PRPF8 PRRC2A PRRC2B PRRC2C PSIP1 PSME3 PSPC1 PTBP1 PTBP2 PTBP3 PTF1A PUF60 PUM1 PURA PWP2 RACGAP1 RACK1 RAD21 RAD23B RAD50 RAD51 RAD54B RAE1 RANBP2 RANGAP1 RAPGEF2 RAVER1 RBBP4 RBBP5 RBBP6 RBFOX1 RBM10 RBM14 RBM15 RBM17 RBM23 RBM25 RBM26 RBM27 RBM28 RBM39 RBM4 RBM42 RBM45 RBM47 RBM4B RBM6 RBM8A RBMX RBMX2 RCC1 RCC2 RCL1 RCN1 RCOR1 RECQL4 REXO4 RFC1 RFC2 RFC3 RFC4 RFC5 RFX7 RIF1 RIN1 RING1 RIOK1 RIOK3 RMI1 RMP64 RNF213 RNMT RNPS1 RPA1 RPA3 RPL11 RPL14 RPL15 RPL18 RPL18A RPL24 RPL26L1 RPL27 RPL27A RPL3 RPL31 RPL35 RPL38 RPL4 RPL6 RPL7 RPL7A RPL7L1 RPL8 RPLP0 RPLP1 RPP30 RPP40 RPRD2 RPS10 RPS11 RPS12 RPS13 RPS14 RPS15 RPS15A RPS16 RPS17 RPS18 RPS19 RPS2 RPS20 RPS21 RPS23 RPS24 RPS25 RPS26 RPS27 RPS27L RPS28 RPS29 RPS3 RPS3A RPS4X RPS5 RPS6 RPS7 RPS8 RPS9 RPSA RRP12 RRP1B RRP7A RSBN1 RSBN1L RSL1D1 RSRC2 RTCB RTF1 RTRAF RUVBL1 RUVBL2 SAFB SAMD1 SAMHD1 SAP18 SAP30BP SART1 SART3 SCAF1 SCAF11 SCAF4 SCAF8 SECISBP2L SEMA7A SERBP1 SF1 SF3A1 SF3A3 SF3B1 SF3B2 SF3B3 SF3B4 SF3B6 SFPQ SKA1 SKIC8 SKP1 SLFN5 SLTM SLU7 SMARCA1 SMARCA2 SMARCA4 SMARCA5 SMARCB1 SMARCC1 SMARCC2 SMARCD1 SMARCE1 SMC1A SMC2 SMC3 SMC4 SMCHD1 SMG6 SMG9 SMN1 SMNDC1 SND1 SNRNP200 SNRNP25 SNRNP27 SNRNP40 SNRNP48 SNRNP70 SNRPA SNRPA1 SNRPB SNRPB2 SNRPC SNRPD1 SNRPD2 SNRPD3 SNRPE SNRPF SNU13 SNW1 SON SOX13 SP1 SPATS2 SPATS2L SPIN1 SPINDOC SPINK5 SPTAN1 SPTBN1 SPTBN5 SPTY2D1 SQSTM1 SRBD1 SREK1 SREK1IP1 SRP14 SRP72 SRPK1 SRRM1 SRRM2 SRRT SRSF1 SRSF10 SRSF11 SRSF2 SRSF3 SRSF4 SRSF5 SRSF6 SRSF7 SSB SSRP1 STAG2 STAU1 STEEP1 STK38 STRAP STRBP SUGP1 SUGP2 SUPT16H SUPT5H SUPT6H SYDE1 SYNCRIP TAB1 TAF1L TAF3 TAF4 TAF4B TAF5 TAF6 TAF8 TAF9B TARDBP TBL1XR1 TBL3 TBR1 TCERG1 TCOF1 TDRD3 TENT4B TET2 TEX15 TFAP2A TFAP2C TFAP2E THOC2 THOC3 THOC6 THRAP3 TIAL1 TJP1 TMA16 TNPO3 TOE1 TOP1 TOP2A TOP2B TOP3A TOP3B TOPBP1 TPX2 TRA2A TRA2B TRAF2 TRIM25 TRIM28 TRIM29 TRIOBP TRIP12 TRIP13 TRIP4 TRIR TRMT1 TRMT112 TRMT1L TRMT2A TRPV3 TRRAP TSEN34 TSLIG3A TSLIG3B TSR1 TUBA1A TUBA1B TUBA4A TUBB TUBB1 TUBB2A TUBB3 TUBB4A TUBB4B TUT7 TXNIP TXNL4A U2AF1 U2AF2 U2SURP UBA52 UBAP2L UBR2 UBR5 UBTF UBXN7 UHRF1 UIMC1 UPF1 UPF2 UPF3B UPP2 USP10 USP15 USP39 USP42 USP7 USP9X UTP14A UTP20 VIM VIP VPS4B VTN WDR3 WDR36 WDR5 WDR77 WDR82 WIZ WRNIP1 WTAP XPC XPO1 XPO5 XRCC5 XRCC6 XRN2 YBX1 YBX3 YJU2 YTHDC2 YTHDF2 YWHAB YWHAE YWHAG YWHAH YWHAQ YWHAZ YY1 ZBED1 ZBTB21 ZBTB24 ZC3H14 ZC3H18 ZCCHC17 ZCCHC8 ZFC3H1 ZFR ZKSCAN1 ZMAT5 ZNF148 ZNF207 ZNF24 ZNF281 ZNF579 ZNF598 ZNF691 ZNF71 ZNF746 ZRANB2 ZSCAN29

Column: NIHMS910979-supplement-Sup_Table_1.xlsx-Sheet1-Unnamed_11
Caption: Mass spectrometric analysis of ASCC2-associated proteins revealed the constitutive association of ASCC3 and ASCC1 (**Supplementary Table 1**)
Genes (806): ABCE1 ABCF1 ACIN1 ACTA2 ACTB ACTL6A ADAR AGO2 AGRN AKAP8 ALKBH5 ALYREF ANAPC1 ANAPC7 ANKHD1 ANKS3 ANLN ANXA2 API5 ARHGEF2 ARID2 ARL6IP4 ASCC1 ASCC2 ASCC3 ASH2L ATM ATXN2 ATXN2L AURKA AZGP1 BAG2 BAZ1B BCAS2 BCLAF1 BEND3 BIRC2 BLMH BMS1 BRD7 BTBD8 BUB3 BYSL C1orf35 C8orf33 CALD1 CAMSAP2 CAMSAP3 CAND1 CAPRIN1 CAT CBX3 CCAR1 CCAR2 CCDC9 CCNK CCNL1 CCNT1 CCT3 CCT4 CCT7 CD2BP2 CDC27 CDC5L CDC73 CDK1 CDK11A CDK12 CDK9 CDKN2AIP CDSN CEBPZ CELF1 CENPO CEP170 CHD1 CHD3 CHD7 CHERP CKAP5 CLASP1 CLK3 CLNS1A CLTC CMAS CMTR1 CNOT1 CNOT10 CNOT12 CNOT7 CNOT9 COIL COL28A1 COPRS CORO1C CPSF1 CPSF2 CPSF6 CPSF7 CSDE1 CSNK1E CSNK2A2 CSRP1 CTBP2 CTNND1 CTR9 CTTN CUL7 CYFIP1 DAZAP1 DBR1 DDB1 DDX1 DDX17 DDX18 DDX19A DDX21 DDX23 DDX24 DDX27 DDX39B DDX3X DDX3Y DDX41 DDX46 DDX47 DDX49 DDX5 DDX50 DDX52 DDX55 DDX56 DDX6 DEK DHX15 DHX36 DHX37 DHX40 DHX57 DHX8 DHX9 DIDO1 DIMT1 DIP2B DKC1 DNAJA1 DNAJA2 DNAJC2 DNAJC9 DYNLL1 DYNLRB1 E2F6 E2F7 EBNA1BP2 ECT2 EEF1A1 EEF1G EEF2 EFTUD2 EHMT1 EIF2AK2 EIF2S1 EIF2S2 EIF3A EIF3B EIF3C EIF3D EIF3E EIF3F EIF3G EIF3H EIF3I EIF3J EIF3K EIF3L EIF3M EIF4A1 EIF4A2 EIF4A3 EIF4B EIF4E EIF4E2 EIF4G1 EIF4G2 EIF4G3 ELAVL1 ELOA ERBIN ERCC5 ERI1 ESRRA EWSR1 EXOSC7 FAM120A FAM199X FANCI FAU FBL FIP1L1 FLNA FLYWCH2 FMNL2 FRG1 FTSJ3 FUBP3 FUS G3BP1 G3BP2 GAR1 GCN1 GEMIN2 GEMIN5 GGCT GIGYF2 GNL3 GPATCH8 GPBP1 GPKOW GPRASP1 GPT2 GRAP GSC GTF2I GTF3C1 GTF3C3 GTF3C4 H1-2 H1-3 H2AC1 H2AC4 H2BC1 H2BC3 H4C1 HBB HBS1L HCFC1 HDAC1 HDAC3 HDGF HDLBP HELZ HEXIM1 HIRIP3 HLTF HNRNPA1L2 HNRNPA2B1 HNRNPA3 HNRNPC HNRNPCL3 HNRNPD HNRNPDL HNRNPF HNRNPH1 HNRNPH2 HNRNPK HNRNPL HNRNPLL HNRNPM HNRNPR HNRNPU HNRNPUL1 HNRNPUL2 HP1BP3 HSP90AA1 HSP90AB1 HSPA1A HSPA1L HSPA2 HSPA5 HSPA8 HSPA9 HSPB1 IFI16 IGF2BP1 IGF2BP3 IGLL5 ILF2 ILF3 INTS11 IQGAP1 IREB2 IRGQ ISG20 ISG20L2 IVNS1ABP KDM2A KDM3B KHDRBS1 KHSRP KIF20A KIF2A KIF2B KIF2C KIFC1 KIN KLF5 KLHDC4 KPLCE KPNA2 KPNA3 KPNA4 KRR1 L3MBTL2 LARP1 LARP1B LARP4 LARP4B LARP7 LIPG LMNA LMO7 LRRC47 LSM10 LSM11 LSM12 LSM14A LSM3 LSM6 LUC7L LUC7L2 LUC7L3 LUZP1 LYAR LYZ MAGED2 MAP3K7 MAP4 MAP7 MAP7D1 MARK1 MATR3 MCM3 MCM5 MCRIP2 MCRS1 MDC1 MED1 METTL2B MGA MGMT MIDEAS MKI67 MLH1 MLKL MOCOS MORC2 MOV10 MPG MRE11 MSH2 MSH6 MSL1 MTA1 MTA2 MTBP MTOR MTREX MYBBP1A MYCBP MYH11 MYL6B NACA NAT10 NBN NCAPD2 NCAPD3 NCBP1 NCBP2 NCKAP1 NELFB NELFE NFIC NFX1 NHP2 NIBAN2 NIFK NKAP NKAPL NOB1 NOL6 NOM1 NONO NOP2 NOP56 NOP9 NPM1 NR2F1 NSUN2 NSUN5 NTPCR NUCLEOLIN NUDT16L1 NUDT21 NUFIP2 NUMA1 NUP214 NUP88 NUSAP1 ORC1 ORC3 ORC4 ORC5 OTUD4 PABPC1 PABPC4 PABPC4L PAF1 PAIP1 PAIP2 PARG PARP1 PARP4 PAWR PBRM1 PCBP1 PCBP2 PCF11 PDCD11 PDCD4 PDLIM5 PDS5A PELO PFKFB1 PFKFB2 PFKFB3 PFKL PFKM PFKP PGAM5 PHAX PHF10 PHF3 PHGDH PIANP PIAS1 PIP PKP3 PNN PNO1 POLD1 POLD2 POLD3 POLDIP3 POLR1A POLR1E POLR1G POLR2C PPAN PPIH PPIL4 PPP1CA PPP1R12A PPP2R2A PRC1 PRDX1 PRKDC PRMT5 PRP4K PRPF19 PRPF3 PRPF31 PRPF38B PRPF4 PRPF40A PRPF40B PRPF6 PRPF8 PRPS1 PRPSAP1 PRRC2A PRRC2B PRRC2C PSIP1 PSPC1 PTBP1 PUF60 PUM1 PURA PURB PWP2 QKI RACGAP1 RACK1 RAD18 RAD50 RAD51AP1 RAD54B RAN RANBP2 RANGAP1 RBBP4 RBBP6 RBFOX1 RBM10 RBM15 RBM17 RBM23 RBM25 RBM26 RBM27 RBM28 RBM33 RBM39 RBM4 RBM42 RBM47 RBM4B RBM6 RBM8A RBMS1 RBMX RBMX2 RBPMS RCC2 RCL1 RCOR1 RFC1 RFC2 RFC3 RFC4 RFC5 RIF1 RIN1 RIOK1 RIOK3 RNF213 RNMT RNPS1 ROBO4 RPA1 RPL11 RPL13 RPL15 RPL18 RPL19 RPL21 RPL22 RPL24 RPL26L1 RPL27 RPL27A RPL3 RPL31 RPL35 RPL35A RPL37A RPL38 RPL4 RPL6 RPL7 RPL7A RPL8 RPL9 RPLP0 RPLP1 RPLP2 RPP30 RPS10 RPS11 RPS12 RPS13 RPS14 RPS15 RPS15A RPS16 RPS17 RPS18 RPS19 RPS2 RPS20 RPS21 RPS23 RPS24 RPS25 RPS26 RPS27 RPS27L RPS28 RPS29 RPS3 RPS3A RPS4X RPS5 RPS6 RPS7 RPS8 RPS9 RPSA RRP1B RRP7A RSBN1 RSBN1L RSL1D1 RSRC1 RSRC2 RTCB RTF1 RTF2 RTRAF RUVBL1 RUVBL2 S100A16 SAFB SAMHD1 SAP30BP SART1 SCAF11 SCAF4 SCAF8 SDC1 SDC4 SERBP1 SF1 SF3A1 SF3A3 SF3B1 SF3B2 SF3B3 SF3B4 SF3B6 SFPQ SKIC8 SKP1 SLAIN2 SMAD2 SMARCA2 SMARCA4 SMARCA5 SMARCC1 SMARCC2 SMARCE1 SMC2 SMC4 SMCHD1 SMG6 SMG9 SMN1 SMNDC1 SND1 SNRNP200 SNRNP27 SNRNP35 SNRNP40 SNRNP48 SNRNP70 SNRPA1 SNRPB SNRPB2 SNRPD1 SNRPD2 SNRPD3 SNRPE SNRPF SNW1 SPATS2 SPATS2L SPIN1 SPSB2 SPTAN1 SPTBN1 SPTY2D1 SRBD1 SREK1 SREK1IP1 SRP14 SRP9 SRPK1 SRRM1 SRRM2 SRRT SRSF1 SRSF10 SRSF11 SRSF2 SRSF3 SRSF4 SRSF5 SRSF6 SRSF7 SSRP1 STEEP1 STK38 STRAP STRBP SUPT5H SYDE1 SYMPK SYNCRIP SYNE1 TAB1 TAF3 TAF6 TANC1 TARBP1 TARDBP TBL1XR1 TBR1 TCERG1 TCOF1 TDRD3 TET2 TFAP2A TFAP2D THOC1 THOC2 THOC6 THRAP3 TJP1 TJP2 TMA16 TOE1 TOP1 TOP1MT TOP2A TOP2B TOP3A TOP3B TOPBP1 TPM1 TPX2 TRA2A TRA2B TRAF2 TRIM25 TRIOBP TRIP12 TRIP13 TRIP4 TRIR TRMT1L TRPV3 TSEN34 TSLIG3A TSR1 TTC38 TTLL3 TUBA1A TUBA1B TUBA4A TUBB TUBB1 TUBB2A TUBB3 TUBB4A TUBB4B TULP3 TUT7 TXN TXNIP U2AF1 U2AF2 U2SURP UACA UBA52 UBAP2L UBR5 UIMC1 UPF1 UPF3B USP10 USP15 USP16 USP39 USP7 USP9X UTP20 VIM VIP VIRMA VTN WDFY4 WDR36 WDR5 WDR77 WIZ XPC XPO1 XPO5 XRCC6 XRN1 XRN2 YBX1 YBX3 YTHDF1 YTHDF2 YWHAB YWHAE YWHAG YWHAH YWHAQ YWHAZ ZBTB24 ZC3H11A ZC3H13 ZC3H18 ZC3HAV1 ZCCHC17 ZFC3H1 ZFR ZKSCAN1 ZNF207 ZNF326 ZNF598 ZNF691 ZNF746 ZSCAN29

Column: NIHMS910979-supplement-Sup_Table_3.xlsx-ASCC2_vs_-_MMS-Unnamed_1
Caption: that interact preferentially with WT ASCC2 relative to the L506A mutant (Fig. 4D and **Supplementary Table 3**)
Genes (600): ABHD3 ACIN1 ACTA2 ACTL6A AFG2B AGO2 AHCTF1 AHSA1 AKAP8 AKAP8L ANAPC5 ANO2 ANXA1 API5 ARF4 ARID2 ASH2L ATP6V0E1 BABAM2 BAG2 BAHCC1 BAZ1B BBX BCLAF1 BLM BRD7 BRIX1 BYSL C12orf43 C1orf35 C8orf58 CACTIN CAND1 CASP8AP2 CBY2 CCAR1 CCAR2 CCDC40 CCM2 CCNK CCNT1 CCT2 CCT3 CCT8 CDC16 CDC23 CDC26 CDC42BPB CDC73 CDK1 CDK11A CDK12 CDK13 CDK2 CDK9 CDKN2AIP CEBPZ CEP290 CETN2 CHD2 CHD4 CHEK1 CHERP CHTF18 CIRBP CIT CMAS CNOT1 CNOT7 COIL COPA CPSF1 CPSF3 CPSF7 CRIP2 CSE1L CSNK2A1 CSNK2A2 CSRP1 CSTF1 CSTF2 CSTF3 CTR9 CUL4A DDB1 DDX17 DDX18 DDX19A DDX20 DDX21 DDX23 DDX24 DDX31 DDX39A DDX39B DDX41 DDX5 DDX50 DDX52 DDX54 DDX55 DDX56 DHX16 DHX29 DHX33 DHX34 DHX37 DHX40 DIABLO DIDO1 DIMT1 DIS3 DNAJC9 DNM2 DNMT1 DNTTIP1 DOCK7 DRAP1 DRG1 DYNLL1 EBNA1BP2 EFTUD2 EHMT1 EHMT2 EIF2B4 EIF3F EIF4A3 EIF4E1B EIF4E2 EIF5A ELOB EMSY ENY2 ERCC3 ERICH1 ESRP1 EXOC2 EXOSC10 EXOSC6 EXOSC8 FAM76B FANCD2 FANCG FANCI FBL FEN1 FIP1L1 FLYWCH1 FSIP1 GAPDH GATAD2B GCN1 GEMIN4 GID8 GIGYF2 GNAS GNL3 GON4L GPATCH4 GPATCH8 GPHRA GPKOW GRAMD2A GTF2E1 GTF2E2 GTF2H1 GTF2H4 GTF2I GTF2IRD2 GTF3C1 GTF3C2 GTF3C3 GTF3C4 GTF3C5 GTPBP1 GTSE1 H1-1 H1-10 H1-2 H2BC3 H3-4 H4C1 HEATR3 HELLS HIRIP3 HNRNPA2B1 HNRNPAB HNRNPC HNRNPD HNRNPH1 HNRNPH2 HNRNPH3 HNRNPL HNRNPR HP1BP3 HROB HSP90AB1 HSP90B1 HSPA1A HSPA1L HSPA8 HSPB1 HSPH1 HTATSF1 HUWE1 IK ILF2 ILF3 INO80B INTS11 INTS13 INTS3 INTS7 IRAK4 JCAD KANSL2 KDM1A KDM3B KIF18A KIF20A KIF23 KIFC1 KPNA1 KPNA2 KPNA3 KPNA6 KPNB1 LARP7 LAS1L LATS2 LEO1 LIG3 LIPG LPP LRWD1 LSM2 LSM3 LSM4 LSM6 LSM7 LSM8 LTV1 LUC7L MAGED1 MAGED2 MAP7D1 MASTL MATR3 MBNL1 MCM6 MCM7 MCMBP MDC1 MDN1 MEN1 MGA MIDEAS MKI67 MLKL MORC2 MRE11 MRPS7 MSH2 MSH6 MSI2 MSL1 MTREX MVP MYBBP1A MYH15 MYNN MYO9B NACC1 NAP1L1 NBN NCAPD3 NCAPG2 NCAPH2 NCBP2 NCOA4 NEK8 NELFA NELFB NELFCD NFATC2IP NFIA NHP2 NIBAN2 NIFK NIP7 NKAPL NKRF NOC2L NOL6 NONO NOP56 NOP58 NPM1 NPM3 NR4A3 NSRP1 NSUN5 NTHL1 NUDT16L1 NUGGC NUMA1 NUP133 NUP155 NUP160 NUP214 NUP88 NXN OGT ORC2 ORC4 ORC5 OTUD6B PACSIN1 PAF1 PARN PBRM1 PCBP1 PCBP2 PDCD11 PDCD7 PDS5A PDSS1 PGAM5 PHF10 PHF3 PHRF1 PIAS2 PKP3 PLCE1 PLEC PLK1 PMS2 PNN POLR1A POLR1B POLR1C POLR1F POLR1G POLR2A POP1 POP4 POP7 PPAN PPIE PPIH PPP1CA PPP1R10 PPP2R1A PPP2R2A PRDX1 PRDX2 PRKDC PRP4K PRPF3 PRPF31 PRPF4 PRPF40A PRPF40B PRPF6 PRPF8 PSIP1 PSME3 PSPC1 PTBP2 PTBP3 PTF1A PWP2 RACK1 RAD21 RAD23B RAD51 RAD54B RAE1 RANBP2 RANGAP1 RAPGEF2 RAVER1 RBBP4 RBBP5 RBBP6 RBM10 RBM14 RBM17 RBM25 RBM26 RBM28 RBM39 RBM4 RBM45 RBM4B RBMX2 RCC1 RCC2 RCN1 RCOR1 RECQL4 REXO4 RFC1 RFC2 RFC3 RFC4 RFX7 RIF1 RIN1 RING1 RMI1 RMP64 RNPS1 RPA3 RPL11 RPL14 RPL18A RPL24 RPL27 RPL7 RPL7L1 RPP30 RPP40 RPRD2 RPS15 RPS16 RPS2 RPS24 RPS7 RRP12 RRP1B RRP7A RSBN1 RSBN1L RSL1D1 RTRAF RUVBL1 RUVBL2 SAMD1 SAP18 SAP30BP SART1 SART3 SCAF1 SCAF11 SCAF8 SECISBP2L SEMA7A SF3A1 SF3A3 SF3B1 SF3B3 SF3B4 SF3B6 SKA1 SKIC8 SLFN5 SLTM SLU7 SMARCA1 SMARCA2 SMARCA4 SMARCA5 SMARCB1 SMARCC1 SMARCC2 SMARCD1 SMARCE1 SMC1A SMC3 SMC4 SMCHD1 SMG6 SNRNP200 SNRNP25 SNRNP27 SNRNP40 SNRPA SNRPB2 SNRPC SNRPD1 SNRPD2 SNRPD3 SNRPE SNRPF SNU13 SNW1 SON SOX13 SP1 SPATS2L SPIN1 SPINDOC SPINK5 SPTAN1 SPTBN5 SQSTM1 SRBD1 SRP72 SRRM1 SRRM2 SRRT SRSF1 SRSF6 SSB SSRP1 STAG2 STAU1 STRBP SUGP1 SUGP2 SUPT16H SUPT6H SYDE1 TAF1L TAF3 TAF4 TAF4B TAF5 TAF8 TAF9B TARDBP TBL1XR1 TBL3 TCOF1 TENT4B TET2 TEX15 TFAP2C TFAP2E THOC3 THOC6 TIAL1 TMA16 TNPO3 TOP2A TOP2B TRA2A TRA2B TRIM25 TRIM28 TRIM29 TRIP12 TRIR TRMT1 TRMT112 TRMT1L TRMT2A TRRAP TSEN34 TSLIG3B TXNL4A U2SURP UBR2 UBR5 UBTF UBXN7 UHRF1 UIMC1 UPF2 UPP2 USP39 USP42 USP7 UTP14A VIM VIP VPS4B VTN WDR3 WDR36 WDR82 WIZ WRNIP1 WTAP XPC XPO5 XRCC5 XRCC6 XRN2 YJU2 YTHDC2 YY1 ZBED1 ZBTB21 ZBTB24 ZC3H14 ZC3H18 ZCCHC8 ZFC3H1 ZFR ZMAT5 ZNF148 ZNF24 ZNF281 ZNF579 ZNF71 ZNF746 ZRANB2 ZSCAN29

Column: NIHMS910979-supplement-Sup_Table_3.xlsx-ASCC2_WT_v_L506A-Flag-ASCC2_WT_MMS_vs_Flag-ASCC2_L506A_MMS_pulldown
Caption: that interact preferentially with WT ASCC2 relative to the L506A mutant (Fig. 4D and **Supplementary Table 3**)
Genes (910): AARS1 AATF ABCF1 ABCF3 ABLIM1 ABRAXAS1 ACIN1 ACP1 ACTB ACTR10 ADAR ADRM1 AGO2 AGRN AHSA1 AIMP2 AIP AKAP10 AKAP8 AKAP8L AKT1 ALYREF ANAPC2 ANAPC7 ANK3 ANP32E ANXA2 AP1B1 API5 AQR ARF4 ARFGEF1 ARHGAP45 ARHGEF10 ARL14EP ARMC8 ARPC1B ASCC1 ASCC3 ASF1A ASH2L ATF1 ATF7IP ATG101 ATG13 ATP5F1A ATXN10 ATXN2 ATXN2L BAG2 BAG5 BAG6 BANF1 BAP1 BCL7C BCLAF1 BECN1 BEND3 BHLHE40 BLOC1S2 BMPER BOD1L1 BRAT1 BRD4 BRD8 BUD23 BYSL CACYBP CAND1 CAP1 CAPRIN1 CAPZB CAST CBX3 CBX4 CCAR1 CCAR2 CCDC137 CCDC88C CCNK CCNL1 CCNT2 CCT2 CCT3 CCT6B CCT8 CDC123 CDC23 CDC27 CDC5L CDC73 CDCA2 CDK1 CDKN2A CDKN2AIP CDY1 CDYL CDYL2 CELF1 CFAP20 CFAP47 CFL1 CHD1 CHD6 CHD7 CIAPIN1 CLASP1 CLNS1A CMAS CNN2 CNOT1 CNOT10 CNOT12 CNOT2 CNP CNTNAP4 COL14A1 COL28A1 COLGALT1 COPRS COPS4 CORO1B CPNE1 CPSF1 CPSF4 CPSF6 CPSF7 CRCP CRIP2 CSDE1 CSE1L CSNK1A1 CSNK1A1L CSNK2B CSRP1 CSTF1 CTBP1 CTBP2 CTPS1 CTR9 CUL1 CUL3 CUL4A CUTA CUX1 CWF19L1 CWF19L2 DAP3 DARS1 DARS2 DAXX DAZAP1 DBR1 DCAF1 DCAF8 DCTN2 DCUN1D5 DDB1 DDX1 DDX17 DDX19A DDX20 DDX23 DDX24 DDX27 DDX39B DDX3Y DDX41 DDX42 DDX46 DDX5 DDX56 DDX6 DENR DHX15 DHX29 DHX30 DHX36 DHX57 DHX8 DHX9 DLAT DMAP1 DNA2 DNAJA2 DNAJB11 DNAJC10 DNAJC7 DNTTIP1 DOCK3 DR1 DRAP1 DRG1 DSTN DYNC1I2 DYNC1LI1 DYNLL1 E2F7 ECPAS EDC4 EED EEF1A1 EEF1A2 EEF1D EEF1E1 EEF1G EEF2 EHMT1 EHMT2 EIF2S2 EIF3B EIF3C EIF3D EIF3E EIF3G EIF3H EIF3I EIF3K EIF3L EIF3M EIF4A1 EIF4A3 EIF4B EIF4E EIF4E2 EIF4G1 EIF4G2 EIF4G3 EIF6 ELAVL1 EPB41L1 ERBIN ERCC5 ERI1 ESRP1 ESRP2 ESRRA EWSR1 EXOC3 EXOSC2 EXOSC7 EXOSC9 FARP2 FAU FLII FLNA FLYWCH2 FOCAD FOXRED1 FREM2 FRMPD4 FRYL FUBP1 FUBP3 FUS FXR1 G3BP1 G3BP2 G6PD GAPDH GAR1 GATAD2B GEMIN2 GEMIN5 GEMIN6 GID8 GLRX3 GMEB2 GMPS GNL3 GSN GSPT1 GTF2B GTF2F1 GTF2H1 GTF2IRD2 GTF3C5 GTF3C6 GTPBP4 H1-1 H1-2 H2AC1 H2AC4 H3-4 H4C1 HAT1 HBA1 HBS1L HCFC1 HDAC1 HDAC3 HDGF HEXIM1 HGH1 HMCES HMG20B HMGCLL1 HNRNPA2B1 HNRNPA3 HNRNPAB HNRNPC HNRNPD HNRNPF HNRNPH1 HNRNPH2 HNRNPH3 HNRNPK HNRNPL HNRNPM HNRNPR HSP90AA1 HSP90AB1 HSP90B1 HSPA1A HSPA1L HSPA2 HSPA4L HSPA5 HSPA8 HSPA9 HSPB1 HSPD1 HSPG2 HSPH1 HTATSF1 HUWE1 IGF2BP1 ILF3 INA INIP INO80E INTS10 INTS13 INTS2 INTS4 IVNS1ABP JAK1 KARS1 KCTD3 KCTD9 KDM1A KDM3A KHSRP KIF22 KIF23 KIF2A KIF2C KIF4A KLF5 KLHL7 KPNA4 KPNA5 KPNA6 KRR1 KTN1 L3MBTL2 LARP1B LARP4 LARP4B LARP7 LEO1 LGALS3 LMNA LMO7 LPP LRPPRC LRRC1 LRRC40 LRRC57 LSM11 LSM14A LTV1 LUC7L LUC7L2 LYAR MAD1L1 MAEA MAGOHB MAP2K1 MAP3K7 MAP4 MAP7 MAP7D3 MAPK6 MAU2 MAX MBNL1 MCM2 MCM4 MCM5 MCM6 MCM8 MCMBP MCRIP2 MED1 MED12 MED13 MED15 MED16 MED17 MED21 MED4 MED9 MEF2D METAP1 METAP2 MGA MIER2 MKLN1 MKRN1 MLH1 MOB1B MOB2 MORF4L1 MRPS18B MRPS26 MRPS27 MRPS9 MSH2 MTA3 MTHFD1L MTM1 MTOR MTREX MUS81 MVP MYCBP MYO18A MZT2B NACC1 NAMPT NAT10 NCAPD2 NCBP1 NCBP2 NCOR1 NELFA NELFCD NELFE NFATC2IP NFIA NFIC NFX1 NHERF4 NHP2 NKRF NOB1 NOL9 NONO NOP56 NR2C2 NR2F2 NSRP1 NSUN5 NTHL1 NTPCR NUCLEOLIN NUDT16 NUDT16L1 NUDT21 NUDT5 NUFIP2 NUP188 NUP214 NUP62 NUP98 NXN OAS3 OBI1 OGT OR5AP2 OTUD4 P4HB PABPC1 PABPC4 PACS1 PAIP1 PAK1IP1 PALB2 PAPPA2 PARG PARP1 PBX2 PCBP1 PCBP2 PCMT1 PDCD11 PDCD6 PDCD7 PDHB PDLIM7 PDS5A PES1 PFDN6 PFKFB1 PFKFB2 PFKFB3 PFKFB4 PFKL PFKP PHC3 PHRF1 PIAS4 PKP3 PLEKHG4 PLK1 PLRG1 PNISR PNN POGZ POLD2 POLDIP3 POLR2B POLR2D POLR2G POLR3A POLR3C POLR3F POU2F1 PPA1 PPIA PPIE PPIH PPIL4 PPM1B PPM1G PPP1R10 PPP1R12A PPP6R3 PRCC PRDX1 PRKACA PRKAR2A PRKDC PRKRA PRMT1 PRMT5 PRORP PROSER1 PRPF19 PRPF38B PRPF4 PRPF6 PRPH PRPS1 PRRC2A PRRC2B PRRC2C PSIP1 PSMA7 PSMB1 PSMC1 PSMC2 PSMC4 PSMC5 PSMD11 PSMD14 PSMD3 PSMD4 PSMD5 PSMD6 PSMD7 PSMD8 PSME2 PSME3 PSME4 PTBP3 PTGES3 PUF60 PUM1 PURA PYCR2 PYCR3 QSER1 RACK1 RAD23B RAD50 RAD51C RAN RANBP10 RANBP2 RANBP9 RANGAP1 RARS1 RAVER1 RB1CC1 RBBP4 RBBP5 RBBP6 RBFOX1 RBFOX2 RBM10 RBM12 RBM28 RBM39 RBM45 RBM7 RBM8A RBMX RBPMS RCC1 RCC2 RCN1 RCN2 RDH13 RECQL4 RFC2 RFX5 RIOK1 RIOK3 RIOX2 RMND5A RMND5B RMP64 RNF2 RNH1 RNMT RNPS1 ROBO4 ROCK1 RPA1 RPA2 RPA3 RPL10 RPL11 RPL12 RPL13 RPL14 RPL15 RPL17 RPL18 RPL18A RPL19 RPL21 RPL22 RPL24 RPL26L1 RPL27 RPL27A RPL29 RPL3 RPL34 RPL36 RPL38 RPL4 RPL7 RPL7A RPLP0 RPLP1 RPLP2 RPP40 RPS11 RPS12 RPS13 RPS14 RPS16 RPS18 RPS19 RPS20 RPS21 RPS23 RPS24 RPS27 RPS27L RPS28 RPS29 RPS3 RPS3A RPS4X RPS5 RPS6 RPS8 RPS9 RPSA RRP12 RRP7A RSBN1 RTCB RTEL1 RTF1 RTF2 RTRAF RUVBL2 RYBP S100A16 SAFB SAFB2 SAP130 SART3 SCAF11 SCAF8 SCML2 SDC1 SDF2L1 SEH1L SERBP1 SET SETD1A SETSIP SF3A3 SF3B1 SF3B2 SF3B3 SF3B6 SFPQ SH3GL1 SHC1 SHOC2 SIX4 SKA1 SKA3 SKP1 SLC4A1AP SLIT2 SLTM SLU7 SMAD2 SMARCA1 SMARCB1 SMARCC1 SMARCC2 SMARCD1 SMARCD2 SMARCE1 SMC1A SMC3 SMN1 SMNDC1 SND1 SNRNP200 SNRNP35 SNRNP40 SNRNP48 SNRNP70 SNRPA1 SNRPB SNRPB2 SNRPC SNRPD1 SNRPF SNU13 SNX12 SNX3 SP1 SPIN1 SPR SPTAN1 SPTB SPTBN1 SPTBN5 SRCAP SREK1 SRP14 SRP72 SRRM2 SRSF2 SRSF4 SRSF5 SRSF6 SRSF7 SRSF9 SSBP1 SSRP1 STAG1 STIP1 STK38 STK38L STRAP STRBP SUB1 SUGP2 SUGT1 SUPT16H SUPT6H SYNCRIP SYNRG TAB1 TAB2 TAB3 TADA2B TADA3 TAF1L TAF3 TAF4 TAF7 TAF8 TAX1BP1 TBL1X TBL1XR1 TBPL2 TBR1 TCERG1 TCOF1 TCP1 TDRD3 TEX15 TFAP2A TFDP1 TFIP11 THOC1 THOC6 THRAP3 TIA1 TIMELESS TIMM13 TIMM8B TJP1 TKT TLK1 TLK2 TLN1 TMA16 TNPO1 TOE1 TOX4 TPM1 TPP2 TPR TPX2 TRAF2 TRAF4 TRIM21 TRIM28 TRIM33 TRIP13 TRIP4 TRIP6 TRIR TRMT1L TSLIG3B TTK TUBA1A TUBA1C TUBAL3 TUBB1 TUBB2A TUBB4B TUBG1 TUT7 U2AF1 UBA52 UBE2K UBE2N UBE2S UBN1 UBR5 UCHL5 UHRF1 URI1 USP10 USP11 USP3 USP34 USP9X VAC14 VIM VPS11 VPS16 VPS33A VPS35 VPS72 VTN WDR18 WDR26 WDR33 WDR5 WDR5B WDR70 WDR74 WDR77 WDR81 WIZ XRCC4 XRCC6 XRN2 YBX1 YBX3 YPEL5 YTHDF2 YWHAB YWHAG YWHAH YWHAQ YWHAZ ZBTB2 ZBTB24 ZBTB39 ZBTB40 ZC3H13 ZC3H18 ZC3H4 ZEB1 ZFR ZHX3 ZKSCAN1 ZMYM1 ZNF148 ZNF207 ZNF217 ZNF227 ZNF281 ZNF292 ZNF622 ZNF644 ZNF687 ZNF740 ZNF746 ZRANB2 ZYX ZZZ3
